Paper: PMC11163797 (part 1 of 2)
Source: Rummagene, which extracts columns of genes from supplementary tables. Genes are given as human symbols even where the study used another organism, and not in the table's order.

Column: 12906_2024_Article_4526.nxml-Table_3-Target
Genes (5): PTGS2, IL1B, AKT1, TNF, IL6

Column: 12906_2024_Article_4526.nxml-Table_3-Target_1
Genes (5): TP53, TGFB1, CASP3, PPARG, JUN

Column: 12906_2024_4526_MOESM4_ESM.xlsx-Gegen-Gene_name
Genes (58): ACHE, SERPIND1, PON1, CALM3, CASP3, TGFB1, CASP8, GABRA1, JUN, ADRA1B, CHEK1, CHRM4, ESR1, PRSS1, PTGS1, BAX, SLC6A4, NCOA1, LACTBL1, SLC6A3, NOS3, AR, KCNH2, RXRA, MAP2, ATP5F1B, DRD1, PKIA, PGR, ESR2, CDK2, PRKCA, CHRM2, MT-ND6, TOP2B, PPARG, HSP90AA1, ADRB2, CHRM3, SIRT1, ADRA1D, MAPK14, PTGS2, MAOB, PDE3A, CASP9, GSK3B, HTR2A, SCN5A, CCNA2, NOS2, NCOA2, BCL2, CHRNA2, IL4, DPP4, CHRM1, OPRM1

Column: 12906_2024_4526_MOESM4_ESM.xlsx-Huanglian-Gene_name
Genes (173): NCOA2, CALM3, PLAT, DRD5, ADRA1D, RYR2, HAS2, HSPB1, GABRA1, TOP2A, MGAM, SELE, HTR2A, CYP1A2, AKT1, ACACA, CLDN4, CTSD, NKX3-1, F3, SPP1, TP53, MMP3, PPARA, IGFBP3, HTR2C, PPARG, PON1, SLC6A3, NFKBIA, CHUK, SULT1E1, NCF1, PPARD, ADRA1B, ICAM1, CCL2, ADRB2, AR, IL2, IL1A, CCND1, ACHE, IL10, CYP1A1, TARDBP, BIRC5, IRF1, DIO1, INSR, CXCL11, CASP9, TNF, SERPINE1, ACP3, CXCL10, MAOB, CRP, SOD1, ODC1, SYNGAP1, MMP1, NOS3, AHSA1, CXCL8, NPEPPS, TGFB1, SLC6A4, DRD1, CAV1, PRKCB, NOS2, EGFR, CHRM1, KCNH2, ESR2, NFE2L2, SCN5A, DCAF5, HMOX1, GJA1, IL6, RUNX2, MPO, PARP1, NR1I3, DPP4, ALOX5, EIF6, ESR1, COL3A1, ERBB3, MMP9, CHEK1, BCL2L1, BAX, CDK1, TOP1, PDE10A, HTR3A, ELK1, FOS, BEX2, POR, RASSF1, MAPK1, CDKN1A, IL1B, DUOX2, CDK2, RELA, BCL2, PRKCA, IFNG, GRIA2, GSTP1, THBD, RUNX1T1, PCOLCE, OPRM1, PSMD3, CXCL2, RB1, VCAM1, ADRA2C, MYC, AHR, RXRA, TOP2B, HIF1A, CHEK2, AKR1B1, PTGER3, ERBB2, GSTM2, CHRM3, RASA1, JUN, PTGS2, PLAU, EGF, HSPA5, E2F1, STAT1, COL1A1, CHRM5, CASP3, CHRM4, CYP1B1, XDH, HSP90AA1, E2F2, SLC6A2, PTGS1, HSF1, CHRM2, CD40LG, CCNB1, OPRD1, CASP8, MMP2, F7, ABCG2, NQO1, CYP3A4, NR3C2, PRSS1, SLC2A4, HK2, NR1I2, GSTM1, SERPIND1, VEGFC

Column: 12906_2024_4526_MOESM4_ESM.xlsx-Huangqin-Gene_name
Genes (112): ADRA2A, CHRM3, TGFB1, CASP3, CDK1, CDK7, MMP1, ESR2, PTGS2, CDKN1A, RXRA, CYCS, TDRD7, CHRNA2, NOS3, AHSA1, MAOB, MCL1, SCN5A, NCOA2, ADRA1B, VEGFC, SLC6A4, FASLG, PPARD, FABP5, TNF, SLC6A3, BBC3, ADRB1, PPARG, ADRA1D, JUN, TP53, IL6, MAP2, OPRM1, CCL2, AHR, RELA, CHRM4, ALOX12, EIF6, ACHE, HSP90AA1, NOS2, BCL2, KCNH2, CHRM1, FN1, AKR1B1, CHEK1, MAOA, CCNB1, CYP1A2, MMP9, PTGS1, FOSL2, CYP19A1, ADRB2, F7, CA2, HTR2A, GSK3B, CASP9, AR, TEP1, FASN, FOS, CASP8, NCOA1, HIF1A, LTA4H, SERPIND1, NR3C2, CYP2C9, PKIA, PDE10A, PGR, MPO, PDE3A, IGF2, APOD, DPP4, CTRB1, MAPK14, TOP2B, CXCL8, NFATC1, SLC6A2, PLAU, ESR1, CHRM2, GABRA1, PRKCA, PTGER3, PON1, PRKCD, BAX, ADH1C, CDK2, EGLN1, CCND1, AKT1, DRD1, FOSL1, NOX5, LACTBL1, CALM3, PYGM, KDR, PRSS1

Column: 12906_2024_4526_MOESM4_ESM.xlsx-Gancao-Gene_name
Genes (215): PTGS1, MGAM, CHRM1, EIF6, IL2, SLPI, CYP3A4, TOP1, PON1, LTA4H, PCOLCE, CXCL11, ESR1, GSTP1, ABCC1, E2F1, RUNX1T1, GRIA2, AR, CASP8, AKR1B1, IL1A, SCN5A, PLAT, MMP9, DPP4, DOHH, CD40LG, PLAU, PSMD3, TOP2B, CTSD, F10, IGFBP3, SIRT1, ADRA1D, NQO1, HK2, CES1, PGR, HTR2A, INSR, ACACA, CXCL10, BAX, FOSL2, TOP2A, RASSF1, PPARA, IL1B, JUN, CAV1, NFE2L2, APOB, SPP1, XDH, VEGFC, PRSS1, TNF, NCF1, BCL2L1, CCNA2, NPEPPS, CYP1A2, EGF, COL3A1, MAPK14, LDLR, ADIPOQ, GSTM1, HMOX1, CYP1A1, IFNG, CHRM3, GSK3B, MAP3K10, MAPK1, IL4, NR1I3, ESR2, CYP19A1, CCNB1, DRD1, F3, RASA1, CASP3, RXRA, CHEK2, CHUK, POR, TGFB1, IKBKB, SERPINE1, PTGER3, PKIA, ODC1, PRKCA, RELA, CDK2, KCNH2, MAPK3, HAS2, PLB1, TP53, CCL2, NCOA2, NOS2, ERBB2, PPARG, OLR1, F7, MPO, MAOB, AKR1C3, RB1, GJA1, HSPB1, IL10, ABCG2, CHRM2, COL1A1, ERBB3, PTGS2, BAD, GABRA1, ACP3, AHSA1, DIO1, STAT1, AKT1, THBD, ACHE, OPRD1, KDR, SLC6A2, E2F2, NFKBIA, CDK1, LACTBL1, CALM3, ADRA1B, SULT1E1, AKR1C1, CCND1, CXCL2, RXRB, HIF1A, CYP1B1, PYGM, CLDN4, CDKN1A, HTR3A, FASN, MMP1, SOD1, HMGCR, HSF1, FOS, PPARD, MMP2, SLC2A4, BCL2, MMP3, AHR, SERPIND1, MTTP, ATP5F1B, SREBF1, OPRM1, ABAT, MYC, ICAM1, GOT1L1, CAT, PDE3A, HSP90AA1, EGFR, ALOX5, IRF1, UGT1A1, SOAT1, NCOA1, MAPK8, PARP1, ITM2C, SOAT2, CRP, DCAF5, ADRB1, DUOX2, MT-ND6, ADRB2, CASP9, BIRC5, HSPA5, NOS3, CA2, GSR, CHEK1, PRKCB, CDK4, SELE, IL6, NKX3-1, SLC6A3, CXCL8, NR3C2, ELK1, GSTM2, VCAM1, NR1I2, CHRM4, SLC6A4, CHRM5, RUNX2

Column: 12906_2024_4526_MOESM4_ESM.xlsx-GGQLD_Targets-Gene_name
Genes (266): SELP, INSR, CRP, CCNA2, TEP1, FAS, NR1I2, JAK3, PARP1, GRIA2, CXCL11, LEPR, IFNG, DRD5, CYCS, ABCG2, OLR1, PRSS1, SLC6A3, CASP8, MAOA, LDLR, TARDBP, HSPB1, CASP9, MGAM, ESR1, NOS2, CHRM3, MAP3K10, IRF1, BCL2, NR3C2, ICAM1, PDE3A, FOSL2, PGR, ADRA2C, NOX5, PPARG, MMP2, ERBB3, PLB1, PTGER3, PTGS2, VCAM1, ACHE, GSTM2, IGF2, RXRA, ADRA1D, NKX3-1, AHSA1, MAPK8, NR1I3, HMOX1, LACTBL1, FABP5, ACACA, IFNA1, ADIPOQ, EGF, TOP2B, POR, CHRM5, HMGCR, PRKCA, IL10, HSF1, ERBB2, ADRB2, ADH1C, BCL2L1, NCOA1, PSMD3, TP53, RUNX1T1, GSR, CDK7, RUNX2, SOD1, TGFB1, CHRM2, MYC, SULT1E1, CXCL8, OPRD1, IKBKB, CDKN1B, NFKBIA, PLAU, AGTR1, HAS2, NCOA2, SERPIND1, AKT1, CYP1B1, F10, CTSD, F3, SOAT2, SIRT1, PDGFA, PTGS1, HTR2A, MAP2, E2F1, FOS, GJA1, HTR2C, AKR1C1, XDH, GSK3B, CCND1, MAOB, SYNGAP1, KCNH2, PCOLCE, CDK2, NCF1, PLAT, DCAF5, CDK4, CD40LG, CYP1A1, BEX2, SLC6A2, EGLN1, IL4, GOT1L1, HSP90AA1, CDK1, MMP9, CYP19A1, NPEPPS, PON1, PRKCB, ALOX12, BAX, IL1B, SERPINE1, PGP, BBC3, CHRNA2, CLDN4, ACP3, ITM2C, MAPK14, CCL2, ELK1, STAT1, DIO1, CASP3, DPP4, IGFBP3, ABCC1, MPO, SLPI, CA2, BIRC5, STAT3, TIMP2, CAT, CXCL10, CDKN1A, EIF6, GPT, CHEK1, PPARA, CXCL2, AHR, RXRB, IFNB1, E2F2, ADRA1B, PDE10A, PLIN2, CHUK, AKR1B1, F7, RELA, CYP1A2, RASA1, CDKN2AIP, ODC1, DUOX2, KDR, IL2, CTRB1, PKIA, SLC6A4, VEGFC, NFE2L2, CHRM1, MMP3, IL1A, MT-ND6, HK2, ALOX5, TDRD7, ADRA2A, HTR3A, CES1, ACE2, HIF1A, MAPK9, OPRM1, FASN, ESR2, DOHH, COL1A1, CYP2C9, FASLG, ABAT, SCN5A, SPP1, MCL1, PYGM, MTTP, SLC2A4, ADRB1, CALM3, ATP5F1B, APOD, CHEK2, F2R, MAPK1, THBD, HSPA5, DRD1, FN1, TOP2A, CCNB1, CHRM4, BAD, MMP1, PRKCD, UGT1A1, JUN, SREBF1, SOAT1, NQO1, NOS3, COL3A1, TOP1, AR, GABRA1, MAPK3, NFATC1, CYP3A4, ITGB5, AKR1C3, PPARD, SELE, APOB, TNF, EGFR, CAV1, GSTM1, FOSL1, GSTP1, RB1, IL6, LTA4H, RASSF1, RYR2

Column: 12906_2024_4526_MOESM5_ESM.xlsx-Disease_Targets-GeneCard-T2DM
Genes (687): SPINK1, IGF2R, THBD, APOA5, PRKCZ, IRAK1, GPX3, C1QTNF9, TF, VDR, MTNR1B, JUN, DMPK, CDKN2B, MBNL1, PNLIP, PAPPA, RETNLB, NDUFAF6, CDKN2A, STAR, RARRES2, STARD10, SDC4, FABP2, SLC6A2, GLIS3, GYS2, CEBPA, TFAP2A, CASP3, SOD1, GHR, ALOX5AP, NFKB1, TRIB3, SERPINF1, PNPLA3, NLRP3, ACTB, AMY2A, IL17A, AUTS2, EXT2, AQP7, PLIN2, HNF1B, GNB3, PRKAA1, GH1, SLC2A1, TAC1, IAPP, LPXN, ONECUT1, APOC2, PLA2G7, AGTR1, HNF1A, SSR1, ALMS1, C2CD4B, ANGPTL4, G6PC1, MTCH2, HLA-C, ST3GAL4, PCSK9, PPARA, PIK3R1, MSBP1, PGF, GPD2, TFAP2B, GPX1, HGF, CSNK2A1, HMGCR, ASCL2, CREBBP, SULT1A3, GPSM1, MT2A, DGKB, SLC27A1, MT-ND1, NUCB2, NPY, TXNIP, PRKAB1, GPX2, UTS2, HLA-DRB5, IKBKB, MT-CO2, PTS, HRC, WDR11, G6PC2, APOC1, GOT2, AKT1, PPARD, PIK3CG, RDH5, SREBF1, HSD11B2, OGG1, PDX1, ACE, LRP5, B2M, ATM, DIO2, FXN, CDKAL1, GFPT1, AGTR2, GP1BA, SHC1, ADRA2B, LEP, HSD11B1, CTLA4, GGT1, AGER, STAT3, IL1B, ADCY1, TERT, AGT, WRN, C5AR2, ADCY5, TP53, IL2, GCGR, KL, RASGRP1, TGFBI, MAPK10, NR0B2, APOA2, IL18, BDNF, REN, IL6R, CNR2, RPGRIP1L, ZZEF1, NFKBIA, CNR1, RRAD, IGFBP3, EXOC6, MAP3K1, TGFB1, ACP1, CXCL10, LIPE, ACACA, SAA1, MPO, STAT1, IL23R, LIPG, IL2RA, ADIPOR2, LMNA, IL10, CAPN10, TAB2, MAPK1, TCF19, SLC5A2, PRKCB, NFYA, ARL15, DLK1, HP, MAEA, ADRA2A, ACACB, ARAP1, MTOR, PXDNL, ANKH, ABCA1, RPS27A, TNFRSF11B, TLR4, ANGPT2, CYBA, PTPRF, NR1H3, PIK3CA, RBMS1, MAPK8, PCSK1, BAIAP2L1, GAS6, NEUROD1, BCL2, SLC2A4, PLEK, FADS1, MAP2K1, TSPAN8, NR3C1, LEPR, ATXN2, NR3C2, SDHB, PEA15, CCL2, NRF1, GPX5, PDPK1, NR1H4, ATP5F1B, GSTP1, SUMO4, ACE2, GAL, UMOD, VEGFA, FOXO1, BSCL2, SERPINC1, LGALS3, SGK1, MOK, LY75, GC, GDF15, CPQ, THADA, SCD, PRKAA2, GSK3B, FGF21, THBS2, CYP2E1, CDIPT, H6PD, GPX8, F5, TCF3, CYP3A4, ITGB3, GTF2I, MTHFR, FOS, FABP3, HNF4A, JAZF1, IGF2, ALB, TNFRSF1A, GPR35, PRKAB2, GFPT2, PRKCA, NOX4, IL6, TCF7L2, LCN2, PPARGC1A, CTSB, IDE, NAMPT, CD36, AGMO, AZGP1, SELENOS, GREM1, SLC30A8, HK2, IL1A, AHSG, IGF2BP2, APOB, INPPL1, PARP11, UCP2, LPL, ADRB1, SOX4, RAC1, VWF, HDAC9, CCK, CCND2, GAD1, GYS1, PXDN, PFKM, PON1, ARID5B, NYAP2, STX4, HLA-DQA2, LINGO1, IL4, GIPR, ACADS, ITGA1, CS, SLC16A13, SELP, GPX7, HLA-DQA1, HMGA2, ZMIZ1, ANXA5, LGR5, CISH, CLPS, APOH, SPP1, GAPDH, COBLL1, F8, GAD2, GOT1, ENPP1, MTHFD1, APLN, SLC67A1, HHEX, SLC2A3, SLC2A2, LNPEP, CYP11B2, DMRTA1, CAT, GK, TLR2, PIK3C2A, UCP3, HMG20A, MIF, ESM1, GAP43, PYY, FST, GCG, USP36, SLC16A11, PLIN3, HSP90AA1, DUSP2, CELF1, PCBD1, TMEM18, UTS2R, NOS1, CP, INSR, PPIF, CYP1A2, F9, INS, POU5F1, CCKAR, CREB1, FADS2, MB, XRCC1, SOCS3, CST3, NOS2, SELL, FTO, GUSB, SERPINA12, JAK2, OPRM1, LEPROT, TBC1D4, BRAF, PRMT7, FGF23, CRP, CBS, CD63, LPIN1, SLC12A3, PLTP, ESRRA, MATN4, FABP12, NGF, ELMO1, RETN, NTS, PBX1, CAV1, ARPIN-AP3S2, NDUFS4, IGF1, MAPK14, MC3R, CCN2, TIMP3, TRAF3, PLA2G6, LPP, COG2, NKX6-3, HSPA8, F13A1, AGPAT2, PTHLH, KCNJ15, FGF19, LRP6, SPRY2, CD40, ISL1, PTPRN, AMBP, DNLZ, DRD2, MEF2A, TFAM, GPR119, HLA-DQB1, GSTT1, KCNJ5, AOC3, NOTCH2, FOXO3, POMC, CDKN3, ADIPOR1, PDE3B, ESR1, LTA, EP300, PSMD6, IRX3, ORAI1, SORBS1, RBPJL, HBA1, AGRP, IGFBP1, FNDC5, PRL, SP1, APOC3, DUSP1, CASR, CYP19A1, F7, GNPDA2, PCK2, PTPN22, PTPN1, POLR2D, NR1H2, DLC1, ANGPTL8, GLO1, IGFBP7, TNF, C10orf67, TNFRSF1B, CYP2D6, HTR2A, GIP, TAX1BP1, APOA1, P2RY12, BGLAP, MMP9, MLXIPL, AKR1B1, IL12B, RPS6KB1, PLAT, SOD3, PIK3CB, LIPC, INAFM2, FFAR1, ATP2A3, TNFSF12, MTTP, EDN1, GPD1, WFS1, PRKCD, PDK4, DNAH8, CAPN5, GPT, IGFBP2, OGT, MACF1, BCHE, ITLN1, SCT, RBPJ, NPPB, GPAM, ICAM1, MYD88, YKT6, FBN1, CYP17A1, IGF1R, HFE, RFX3, ANKRD55, ETS1, PROX1, ITGA2, RHEB, SLC5A1, TTR, SNAP23, SERPINE1, PDE2A, LCAT, CYP2C9, SOST, GRB14, UBE3C, KCNJ11, MYLK, LPA, SLC22A2, HLA-DRB1, PTGS2, PRC1, GPX6, CSN1S1, PLIN1, CDC123, CTNNB1, CPT1A, SI, SERPINA6, HABP2, ALDH2, NOS3, ACSL1, GLP1R, PON2, PCK1, SOCS1, DGAT1, KRT18, UBE2E2, CFAP418, GSTM1, IRS2, KLK1, SELE, PELO, KLF11, TSC2, SST, MYOD1, SOD2, TFRC, HLA-G, MGAM, GCK, CEP19, PDE5A, PPP1R3A, MMP2, APOM, KNG1, USF1, CCL11, KLF14, MT-ND5, THBS1, PCGF3, UCP1, SCARB1, GHRL, TG, KSR2, FAF1, CHD1L, CLEC14A, FASN, SHBG, CAMK1D, BCAR1, G6PC3, PTF1A, IFNG, HMOX1, HLA-DPB1, MSTN, NEUROG3, HLA-DPA1, PAM, F3, SRC, C3, HMGA1, CYB5D2, EPO, TRPM2, KCNQ1, PSMA6, ADORA1, SIRT1, CCL5, PTPN2, F2, IL23A, RBP4, PCSK2, C12orf43, CETP, NPHS1, SLC17A5, DBP, TPO, AP3S2, HLA-DQB2, SIK2, GCKR, ESR2, CPE, ZFP36L2, PITPNC1, MAPK8IP1, ABCG1, IL1RAP, ADRB2, LDLR, AKT2, ACHE, SCP2, PPARG, NCOA1, CLU, ADM, MC4R, ADRB3, FOXA2, CNTF, PYGM, PNPLA2, VCAM1, PDP1, FGF2, PTEN, FGB, CYP21A2, CXCL8, APOE, AQP9, PAX4, PECAM1, STEAP4, CPT2, GSR, FABP4, RREB1, IL1RN, TH, ABCC8, DPP4, HSPA4, SCARB2, INS-IGF2, IRS1, FOXC2, ANK1, BCL11A, SENP2, APOA4, PPARGC1B, ADIPOQ, NAGLU, HMGB1, CDKN1C

Column: 12906_2024_4526_MOESM5_ESM.xlsx-Disease_Targets-OMIM-T2DM
Genes (43): PDX1, LIPC, ENPP1, TCF7L2, GCK, SLC2A2, CAPN10, PAX4, TAGAP, DNAJC3, AKT2, NEUROD1, HNF4A, IFIH1, DUT, ABCC8, SUMO4, GLIS3, IRS1, HGF, ZFP57, KCNJ11, GPD2, TCF4, IL6, INSR, CTLA4, RETN, MTNR1B, MAPK8IP1, LIPH, IGF2BP2, HNF1B, IL2RA, CCR5, IRS2, TBC1D4, INS, HNF1A, WFS1, MAFA, SLC30A8, HMGA1

Column: 12906_2024_4526_MOESM5_ESM.xlsx-Disease_Targets-TTD-T2DM
Genes (71): JAML, CASP1, GCG, NR3C1, GPBAR1, ACVR2A, MTTP, DRD1, SLC5A2, PDK4, F2RL1, SIRT1, MAP3K10, MC4R, NFKB1, HSD11B2, CALCR, DPP4, MOGAT1, GHSR, TXNRD1, PLCD4, FGFR1, CNR1, HDAC1, ACACB, INS, PTGS2, IL18, HSD11B1, NR1H4, GIP, PPARD, TIGAR, INSR, MBOAT4, PPARG, SLC5A1, SCD, CCN2, IL1A, PTGS1, PTPRC, S100B, CYP2S1, HCAR2, PARP1, NR3C2, SLC47A1, KLB, PYGM, GCGR, IL1B, NFKBIZ, ACE2, FFAR1, GIPR, ADORA2B, GLP1R, PTPN1, ADRB3, MGAM, PRKAG2, METAP2, SLC10A2, GPR119, MC3R, RORA, GCK, PPARA, DRD2

Column: 12906_2024_4526_MOESM5_ESM.xlsx-Disease_Targets-DEG-T2DM
Genes (470): NRIP3, C10orf53, EPS8L2, KLHL5, SEPTIN6, TMED5, BNC2, RECK, PAEP, SLIT1, ZNF583, MCM6, HHATL, HEMK1, TEF, ZNF692, C2CD2L, TSLP, TSPAN9, GPR55, ALMS1, LYPD6B, UBLCP1, IGFBP4, STX10, ZFP28, MTM1, RFT1, MFSD2A, ZFP1, PCP4, COQ8A, NANOS3, SHFL, FIGN, ZNF543, AMN, KRTAP16-1, CWC27, TLR7, TRMT10B, BUB1, CDK5RAP3, FCRL4, LCK, ZNF791, ARHGAP24, BCL7C, RAX2, GLUD2, SLIT3, UPK2, C1orf105, GALNT6, C2orf72, ASIC4, JRK, CCDC120, NADK, WDR31, ARHGAP25, ITM2A, RDH8, GPR101, DMGDH, CCDC30, GKN1, WDR44, PRR14L, MTMR4, TMEM200A, PLVAP, SAMD3, PDHA1, PPDPFL, UFSP2, ENTPD2, QSER1, DUSP13A, VSTM4, COPS7A, TREX1, CHI3L1, FZD6, LTB4R, USP16, EPHB4, KCTD1, EMC7, ICOS, CD226, ZNF100, CPNE6, PTAFR, RBM15, ZNF219, MBD5, ARMC2, STMN2, TXNDC16, SIN3B, C1orf54, TMEM150A, CTSW, PPT1, KRTAP2-1, IPCEF1, NCKAP1L, CBX3, CFAP36, LYZL4, CDC16, CCDC157, ZFP3, IRAK1, GPT2, TMEM43, ASCC1, ZBTB48, C1orf174, NEK5, SNX4, CSE1L, CSPP1, MEOX1, ECEL1, RAD17, CTBP1, MTX1, SIGLEC7, CDC20, PNPLA8, KDF1, CTTN, CCL16, N4BP1, LCE5A, CCL4, PNKP, BCL2A1, ASGR2, CBLN2, IGF2BP2, SIX6, ALYREF, PGM1, CFH, EBF1, HAX1, TMEM131L, PDE9A, SET, TSSK6, ATRIP, IKBIP, HSPA4L, PANK3, SALL4, FST, PCDHB1, MRPL27, CDC5L, SPRR2E, CRYBG3, CAPN11, USP21, BEND7, RCCD1, ANKS4B, SMOC2, CEMP1, IL17RC, ZNF200, SPICE1, MAP1S, UBR3, SYNDIG1L, THUMPD3, SPRR2A, MALSU1, TMEM88, CUL4A, MROH6, ZNF585B, TRIP4, LRRFIP1, PRR15L, SMIM3, TMTC1, SPDYE1, RCOR1, SFR1, APOA1, GPHA2, TCERG1, ACOT7, MRPS12, TTPA, JAGN1, TPRN, RACGAP1, DHPS, FERMT2, TRPS1, CHUK, ANKS1A, NSG2, CEP290, FGG, SCAND3, TMEM135, SIN3A, TMEM141, VPS33A, ZNF44, GINS2, TMEM81, DDA1, PCNT, MYO1G, RFK, MOGAT3, EIF4E, SPRR2F, ABHD1, IL18R1, ANKRD33, SOST, MRGBP, ZNF302, AIF1L, FBXL12, METAP2, GOPC, MRM2, KAT6B, ANO9, NINJ1, ZNF8, HECTD2, SUFU, PPIF, KLHL42, DGAT1, SAMD5, WASHC4, TERF1, TMEM161B, NUCKS1, PALB2, RRP15, ANKRD42, ZNF551, EMP3, ZNF439, RELA, JMJD1C, PTER, GGTLC2, LDLRAP1, PAQR9, CT55, VARS1, TMEM132A, ZNF417, MED8, RNF182, ZNF93, PCSK2, PARD6A, MNMIP1, PPBP, SEC14L6, CHAMP1, NAIF1, CAMKMT, RB1, DELE1, DUSP23, NCALD, FOLR3, SPOPL, ASTE1, EMC10, CNGA2, SPIRE1, KREMEN1, OXSR1, GPI, CPT2, HDAC10, GPR35, ASB16, SFXN3, CANT1, TOP2A, PDZK1, MDFIC, FAXC, MED4, ISOC1, HIC2, ADIRF, PTTG1, COLEC12, PGLYRP4, ZNF257, ZNF451, COX17, KIFC2, RASA2, ISLR2, LCE2A, MYEF2, AKT1, GPBAR1, PCM1, COPS9, ARL2BP, RNF146, SYCE3, ACSS3, TXNIP, ANKRD39, ZNF267, MORC3, RCOR3, RYR1, USP13, CCDC85A, AQP4, TRIM42, PLSCR2, PDCD1, SHISA3, USP47, SH2D7, RPS27A, SCO2, DOCK11, BAGE, TIFA, PCSK7, MTAP, NANS, TRIM11, TBPL2, VEGFC, ZFHX2, NLN, POMT2, EIF1, DHX30, CDC42EP4, C15orf61, HTN3, IGF1R, AOC1, PARD6G, FRZB, MOGAT2, ARL5B, EHD4, NAP1L2, GSC, DMRT1, CX3CR1, SNX18, CD300A, CAPS2, ZFTA, VHLL, CEP164, PLK1, U2SURP, RC3H2, TEX9, CXCL8, RDX, FZD5, HGSNAT, MATCAP2, TMEM119, LCN10, SLC71A2, NFRKB, MUL1, DIMT1, IL15, ZNF45, VENTX, GTPBP4, ANO8, PHPT1, FLOT1, USP51, RXYLT1, TAB3, CCDC88A, BTLA, ARHGDIA, CASZ1, GRB14, STARD4, RPL10L, SESN3, TMEM97, BAMBI, CKS2, RBM10, PURB, MED20, ELL3, MTERF3, CNTN5, TRH, DTD2, ZNF561, SERTAD1, CAMK2A, FBLIM1, COX6A2, LRCH1, PEMT, EDNRB, NOXA1, THEM5, FGF17, CYBRD1, PRAG1, SFT2D3, SLC9D1, PYDC2, MSANTD4, DAPK3, ASNSD1, PGRMC2, KRTAP10-7, KRT3, DDX18, TXK, SNAPIN, FOXO1, RPF2, AURKAIP1, PORCN, IFITM5, SUSD3, DTX2, FPGS, MAP3K7CL, SOCS7, VAV3, ACTR10, ACSL6, KLHL28, ZC3H13, IFT52, ATPAF1, BBS10, TRIM48, KRTAP24-1, MMP12, NUDT18, SLK, RPGRIP1L, FNBP4, GRWD1, TECPR1, AMMECR1L

Column: 12906_2024_4526_MOESM5_ESM.xlsx-Disease_Targets-T2DM-Targets
Genes (512): IL4, IL12B, ADORA1, SREBF1, CDKN1C, UCP2, STARD4, CTLA4, GLIS3, GAL, TTR, LMNA, CFH, F5, TRAF3, ANXA5, HK2, TGFBI, LDLR, STAT1, GPR119, GPBAR1, CST3, LCN2, POMC, RPGRIP1L, PDK4, HNF1B, PLCD4, RYR1, ACSL1, SOST, BCL2, TFAM, ETS1, MMP12, IL23A, GPT, NOS2, MAP2K1, ARHGAP25, APOA1, PPARD, NTS, NPHS1, LPP, SELE, KCNJ11, MCM6, RB1, HMGA1, LEPR, PTTG1, SLC10A2, DDX18, EPO, ADRB2, SDC4, CYBRD1, SCARB1, FOS, TXNRD1, NCALD, PECAM1, IGFBP7, ALB, ACADS, S100B, PRKCD, KRT18, ANGPT2, PNPLA3, C3, MYLK, PCSK9, APOE, PCSK2, TERT, KLB, TP53, PRKCZ, ADRB3, SPP1, SORBS1, SOD1, HNF4A, F13A1, MIF, LRRFIP1, GPX1, PRKCB, PRKAA2, ATM, LPL, PPIF, SOX4, PYGM, MYEF2, IGFBP3, MC3R, APLN, SHC1, CDKN2A, VPS33A, CXCL10, LRP5, MC4R, ADIPOR1, NR3C1, GRB14, JAK2, CKS2, VCAM1, SLC2A4, INS, AGTR2, CDKN3, MB, SSR1, IDE, AKT1, TCF4, PON1, GPX2, HDAC1, APOB, ADRB1, GIP, ESR1, FBLIM1, BUB1, RPS27A, IRS1, FNDC5, ZMIZ1, DBP, BCHE, GPD1, COX6A2, CPQ, PXDN, XRCC1, IL1RN, IL2, IL6, CBS, SOCS3, PLA2G7, GIPR, FOXO1, IRS2, BDNF, WFS1, TXNIP, SCP2, AQP7, NFKBIA, TG, CEBPA, HSD11B1, AZGP1, PIK3CA, EDN1, ADIPOQ, RHEB, AQP9, F7, MTNR1B, TF, GFPT2, NPPB, CCK, STAR, ACOT7, ACHE, IGFBP2, APOC3, ACTB, IKBKB, ACE2, PRKAB2, IRAK1, IGF2, AGT, BCL11A, UCP3, LEP, RBP4, HMGCR, SDHB, SERPINC1, NFKB1, CLPS, BRAF, JUN, DPP4, MAPK8, SGK1, SOD3, NOS1, GDF15, FABP3, TGFB1, CTNNB1, IL2RA, PRKCA, SERTAD1, CD40, TPO, MFSD2A, UBLCP1, NFKBIZ, TFRC, FGB, GSTT1, MPO, TRIB3, APOC1, CNR1, RPS6KB1, MAP3K1, PTHLH, HSPA4L, ITGA1, COQ8A, DUSP1, ITGA2, FABP4, RBM15, MT2A, MTOR, GHR, ADIPOR2, HGF, ANGPTL4, ADM, PCK2, CPT2, DIO2, CAV1, SP1, GSK3B, PFKM, EIF4E, IGF2BP2, APOC2, CS, CCL5, G6PC3, STAT3, ACACA, PTPRF, PLIN2, IL17A, FADS2, INSR, TNFRSF1B, CTTN, PCP4, AQP4, POU5F1, FGF23, RELA, SLC2A1, FERMT2, MTTP, RECK, PTEN, NR1H3, RETN, ACE, THBS2, SNX4, B2M, ITGB3, TNFRSF1A, USP36, SPINK1, GLO1, DRD2, METAP2, GK, ACP1, DLK1, GSR, FST, NEUROD1, PPARGC1A, HMOX1, PDE2A, ALMS1, CD36, GOT1, SERPINE1, GPR35, CXCL8, MYD88, CASP3, IL1RAP, SLIT3, TBC1D4, CCL2, APOA2, MAPK14, GSTM1, IGF1R, ACACB, TNFRSF11B, SLC5A2, FGFR1, HSPA4, ISL1, GPX3, CAPN10, FGF21, RACGAP1, CYP2E1, MMP9, LGALS3, SLC27A1, LCAT, GGT1, GAD1, ESR2, ABCC8, HCAR2, PLK1, APOA4, IGF1, GAS6, SERPINF1, RBMS1, IGFBP1, AKR1B1, NOX4, PNPLA2, GPD2, NCOA1, MAPK8IP1, CDC20, PTPRN, IGFBP4, CPE, CYBA, ENPP1, SAA1, ABCA1, GUSB, PRKAA1, CP, CPT1A, PGF, CCL11, NOTCH2, GCGR, TLR4, VWF, FGG, VDR, RAC1, GAP43, LIPE, PYY, THBS1, GLP1R, CHUK, HHEX, LIPG, PDP1, RRAD, CCND2, GREM1, MGAM, TNF, IL18, FASN, IL10, CREB1, VEGFC, NGF, PITPNC1, ARAP1, PON2, KL, CYP2D6, FLOT1, CYP2C9, FGF2, USP47, PIK3CB, PIK3R1, EP300, SLC5A1, FBN1, DLC1, LPIN1, AKT2, PPARG, FOXO3, PTGS1, CYP17A1, CYP1A2, TFAP2A, CCN2, PPARA, SIRT1, TCF7L2, FFAR1, SOD2, SERPINA6, ABCG1, TH, FABP2, IFNG, PEMT, SRC, COG2, PDX1, CREBBP, ESRRA, PDE3B, WDR11, DRD1, TLR2, DGAT1, GALNT6, GAPDH, SLC30A8, MAFA, GCK, CD63, THBD, HBA1, HSD11B2, PCK1, ALDH2, GC, SELP, PLTP, AGER, NR1H4, HMGB1, CYP19A1, PRL, NLRP3, PTPN1, NPY, NR0B2, TRH, ATP5F1B, GCG, IL1B, MBNL1, IGF2R, UCP1, VEGFA, CAMK2A, PNPLA8, GHRL, PLAT, TIMP3, CASP1, BGLAP, RARRES2, CCDC85A, NR3C2, CAT, NRF1, CLU, AGTR1, PPBP, TMEM97, IL1A, SLC2A3, NAMPT, OGG1, HSPA8, HP, SCD, G6PC1, PTGS2, PAX4, MMP2, CRP, F3, GSTP1, ICAM1, TOP2A, CYP3A4, FADS1, GOT2, F2, RREB1, HSP90AA1, PPARGC1B, EDNRB, GYS2, NR1H2, PDHA1, PARP1, STEAP4, MAPK1, NOS3, CTSB, SUMO4, HNF1A, LIPC, FOXA2, SLC2A2, MACF1, GPAM, ACTR10
